Source: Rummagene, which extracts columns of genes from supplementary tables. Genes are given as human symbols even where the study used another organism, and not in the table's order.

Genes (10): ATP5PF, F10, F11, F12, F2, F3, F5, F7, F8, F9
Column: foods-13-01491.nxml-Table_2-Formulations

Paper: PMC11120295
